Source: Rummagene, which extracts columns of genes from supplementary tables. Genes are given as human symbols even where the study used another organism, and not in the table's order.

Genes (6): CYBB, DUOX1, DUOX2, GAPDH, NOX1, NOX4
Column: pone.0102699.pdf-1-Unnamed_0

Paper: PMC4165578
